Paper: PMC8747382
Source: Rummagene, which extracts columns of genes from supplementary tables. Genes are given as human symbols even where the study used another organism, and not in the table's order.

Column: plants-11-00142.nxml--Treatment
Caption: rice were influenced by different integrated nutrient management practices to short grain aromatic rice (**Table 6**)  Effect of integrated nutrient management on yield parameters of short grain aromatic rice2017G1G2G3G4G5G6SE(m) ±LSD (0.05)
Genes (5): BAG6, C6orf47, CLIC1, GPANK1, PRB3
